Gene lists read by software from the paper's tables and supplementary files (Rummagene). Names were converted to human gene symbols, whatever the organism studied; row order is not kept.

Genes (83): ACAN, ANO5, AP3D1, APOBEC3A, APOBEC3B, ARIH2, ATAD2B, ATG5, ATP6V0D1, B4GALNT3, B4GALT1, BAG3, CADM2, CARMIL1, CCDC170, CCDC171, CCDC91, CELF1, CEP63, CMIP, COQ8A, CPEB1, CTDP1, DACH1, DLGAP2, DOCK8, EFCAB5, EPHB1, EXOC2, FAF1, GIGYF2, GIP, GMEB2, GNAQ, GP6, GSDMD, HLA-DRB1, HLA-DRB5, HNF4G, HSD17B12, ILRUN, INSR, IRS2, KANSL1, KCNG2, KIF27, LINC02210-CRHR1, LRP2, LRRC37A, MAN2A1, MAPT, MLXIPL, MRTFA, MUC8, NBEAL1, PIK3C3, PLEC, RAB11FIP3, RAD51B, RALGAPA2, RBBP8NL, RGS17, RPTOR, SENP6, SH3TC2, SIRT3, SLC16A3, SLC34A1, SLC67A1, SOX5, SPDYE5, TMCO1, TMX2, TPCN2, TPPP, TSNARE1, ULK4, VMP1, VPS53, ZDHHC11B, ZGPAT, ZHX3, ZNF318
Column: 41467_2026_78776_MOESM37_ESM.xlsx-SD35-Unnamed_11; 41467_2026_78776_MOESM37_ESM.xlsx-SD35-Unnamed_103

Genes (78): ACAN, ADAM23, ANO5, ATP5MC1, BAG3, BET1L, BLTP3A, CADM2, CARMIL1, CCDC170, CCDC171, CCDC91, CDH2, CDKN2C, CELF1, CIMAP1A, COLEC11, CPEB1, DACH1, DOCK8, DR1, EHBP1L1, ELL, EPHB1, EXOC2, FBRSL1, FILIP1, GMEB2, GP6, GSDMD, HIP1, HLA-DRA, HLA-DRB1, HNF4G, IL33R, ILRUN, INSR, IRS1, IRS2, KANSL1, KIF27, LEPR, LRRC36, MAD2L1, MAN2A1, MAPT, MEF2C, MFSD2B, MLXIPL, MTCH2, MUC2, NACA, NGEF, PDGFC, PIK3C3, PLEC, PLEKHM1, PPARG, RAB11FIP3, RGS17, RPTOR, RTN4RL1, SH3TC2, SLC34A1, SLC67A1, SLC6A19, SPAG17, SPSB1, STH, TMCO1, TPCN2, TRAF3, TRIOBP, TSNARE1, ULK4, VEGFA, VMP1, VWC2
Column: 41467_2026_78776_MOESM37_ESM.xlsx-SD35-Unnamed_134

Genes (83): ACAN, ANAPC13, ANO5, APOBEC3A, ATG5, B4GALNT3, B4GALT1, BAG3, BET1L, CADM2, CARMIL1, CCDC170, CCDC171, CCDC91, CDKN2C, CELF1, CMIP, COQ8A, CPEB1, CTDP1, DACH1, DLGAP2, DOCK8, DOT1L, DR1, EHBP1L1, ELL, EPHB1, EXOC2, FBRSL1, GINS1, GMEB2, GNAQ, GSDMD, HIP1, HNF4G, ICA1L, ILRUN, INSR, IRS2, KCNG2, KIF27, LEPR, LINC02210-CRHR1, LRP2, LRRC36, MAN2A1, MAPT, MFSD2B, MLXIPL, MRTFA, MTCH2, PDGFC, PIK3C3, PLB1, PLEC, POM121C, QARS1, RAB11FIP3, RAD51B, RALGAPA2, RBBP8NL, RGS17, RPTOR, SCARB1, SH3TC2, SLC16A3, SLC2A4RG, SLC34A1, SLC67A1, SNORC, SOX5, SSH2, TMCO1, TPCN2, TPPP, TRAF3, TSNARE1, ULK4, VMP1, VPS53, ZGPAT, ZHX3
Column: 41467_2026_78776_MOESM37_ESM.xlsx-SD35-Unnamed_135; 41467_2026_78776_MOESM37_ESM.xlsx-SD35-Unnamed_138

Genes (29): APOA5, ATP5MC1, C1QTNF4, CCN3, CDH2, CFAP65, GMNC, GRIK1, H6PD, HLA-DRB1, HLA-G, KANSL1, MLXIPL, MUC2, NOTCH4, NYAP2, PLEKHM1, PPARG, PTGES3, RMI1, RPA1, RPS7, SORL1, SRSF1, TFRC, TPPP, TRIOBP, ZDBF2, ZNF318
Column: 41467_2026_78776_MOESM37_ESM.xlsx-SD35-Unnamed_136

Genes (25): ABCC10, ATP5MC1, CD5, CLDN17, COLEC11, ENPP2, H1-0, HLA-DQA1, IHH, LARP1, MAD2L1, MTCH2, MUC5AC, NACA, OSTN, RSPO3, RTN4RL1, SLC28A3, SLC6A19, SPSB1, TSEN2, UBE2Z, VPS37D, VWC2, ZDHHC11B
Column: 41467_2026_78776_MOESM37_ESM.xlsx-SD35-Unnamed_137

Paper: PMC13782551
